Paper: PMC3778845
Source: Rummagene, which extracts columns of genes from supplementary tables. Genes are given as human symbols even where the study used another organism, and not in the table's order.

Column: fimmu-04-00290.nxml--Unnamed_0
Caption: have consistently identified differentially expressed genes in IFN-mediated signaling pathways. As shown in Table **1**  Differentially expressed IFN-inducible genes found in common from the gene expression profiling studies in SSIFITM1IFITM3IFIT2IRF7IRF8IRF9IFI16IFI27IFI44MX1SP110
Genes (11): IFITM1, IFI27, IFI16, IFIT2, IFITM3, SP110, IFI44, IRF7, MX1, IRF8, IRF9
